Gene lists read by software from the paper's tables and supplementary files (Rummagene). Names were converted to human gene symbols, whatever the organism studied; row order is not kept.

Genes (8): C12orf57 C2 C3 C4A C5 C6 C7 C9
Column: 41467_2021_26626_MOESM12_ESM.xlsx-BioMarkers_subset_Fig_2N-Unnamed_2
Caption: types most highly correlated with its gene signature (Fig. 2N, purple, and Supplementary Data **8**)  Supplementary Data 8

Genes (10): C12orf57 C2 C3 C4A C5 C6 C7 C9 PLAC8 SUPT20H
Column: 41467_2021_26626_MOESM5_ESM.xlsx-Summary-Clustering_E14_Six2KI_clusters_including_every_transcript_only_filtering_out_doublets_and_censuring_cell_cycle_genes
Caption: clustering using t-distributed stochastic neighbor embedding (tSNE46) of the six samples individually defined between **1**  Supplementary Data 1

Genes (11): BBS9 C12orf57 C2 C3 C4A C5 C6 C7 C9 PLAC8 SUPT20H
Column: 41467_2021_26626_MOESM9_ESM.xlsx-Lookup-Unnamed_0
Caption: pooled all six samples and performed an integration analysis using the Seurat 3.0 UMAP algorithm**5**  Supplementary Data 5

Paper: PMC8566581
